Paper: PMC12683153
Source: Rummagene, which extracts columns of genes from supplementary tables. Genes are given as human symbols even where the study used another organism, and not in the table's order.

Column: mmc8.docx-0-Item_N_4
Genes (5): CLDN1 CLDN2 MUC2 OCLN TJP1
